Paper: PMC11794708
Source: Rummagene, which extracts columns of genes from supplementary tables. Genes are given as human symbols even where the study used another organism, and not in the table's order.

Column: 41598_2025_87915_MOESM1_ESM.pdf-8-Antigen
Genes (10): SLC1A3, LRIG1, KRT14, KRT5, GAPDH, CD4, CASP3, KRT10, KRT31, PCNA
